Paper: PMC10996135
Gene lists read by software from the paper's tables and supplementary files (Rummagene). Names were converted to human gene symbols, whatever the organism studied; row order is not kept.

Column: 12906_2024_Article_4414.nxml-Table_1-Gene_symbol
Genes (15): PTGS2 SRC CASP3 BCL2L1 PPARG HRAS MTOR MMP9 FOS ESR1 HIF1A AKT1 VEGFA EGFR TP53

Column: 12906_2024_4414_MOESM2_ESM.xlsx-Sheet2-Unnamed_1
Genes (197): SCN5A CA13 HSD17B2 PRSS1 FUT4 MPO TNFRSF1A SYK TOP2A CDK6 MMP3 FUT7 AKR1C1 CASP8 CSNK2A1 DGAT2 PTGS2 SLC6A4 ADRA1B TDP1 ABCC1 AKT1 XDH DRD4 FASN ADORA3 F10 DYRK1A MBLAC2 SQLE DAPK1 NOS2 GSK3B HIF1A CCNB1 ESRRA MMP12 FOS CA14 ESR1 MAOA CA7 ABCC2 GABRA5 KCNH2 ADRB2 DNMT1 CHRM2 ESR2 CDK2 NR1I2 DRD5 MAPT SLC5A1 CASP3 IGF1R GABRA2 RXRA EIF4A1 CDKN1A ADORA2A BCL2L1 CYP1B1 CHEK1 NR3C2 CA4 HSD17B1 CA6 AKR1C4 HSP90AB1 CA5B PTPRS CYP19A1 ABCB1 CHRM4 SLC22A12 MMP13 PLA2G4C PIK3R1 AHR KIT KDM4E DPP4 PKN1 AKR1C3 AXL VEGFA GABRA3 PLG WEE1 AKR1C2 CHRM3 PAQR6 TGFB1 GLO1 TYR CALM1 SLC5A4 MTOR SLC28A3 EGFR CAT PYGL CXCR1 APOB AKR1A1 ALOX15 ADAM17 PTK2 CHRNA7 APP GPR35 F2 ADORA2B SLC5A2 SRC CBR1 MMP8 NOX4 ADK MPG MCL1 CA5A PRKACA CA3 ALOX12 CDK1 TOP1 MAP2 GABRA1 CA2 IL10 MET PLA2G1B CAMK2B CA1 ICAM1 ST3GAL3 TERT NEK6 NUAK1 CASP9 ARG1 KLK2 ALOX5 PTPN1 PPARG HTR2A NEK2 ACHE CA9 AR FLT3 NCOA2 AURKB NR3C1 MMP9 PLK1 PIK3CG BACE1 ALK TP53 MMP7 KDR SOD1 CHRM1 RELA OPRD1 BAX PON1 MMP14 STAT1 PTGS1 CDK5R1 CDK5 CHRNA2 ADORA1 PGD MAPK14 BCHE AKR1B1 ADRA1A KLK1 ABCG2 OPRM1 IFNG PDE3A PRKCA PIM1 HRAS MTTP NAE1 AVPR2 MMP2 TNKS2 TNKS CA12

Column: 12906_2024_4414_MOESM4_ESM.xlsx-Sheet1-Unnamed_1; 12906_2024_4414_MOESM4_ESM.xlsx-Sheet1-Unnamed_2
Genes (93): PTK2 FOS VEGFA PRKCA KCNH2 HRAS CDK1 CDK2 HIF1A CSNK2A1 AKT1 PTGS2 ACHE TOP1 RXRA SLC6A4 TERT PON1 AURKB TNFRSF1A NCOA2 MAP2 MMP2 ESR2 CDK6 KIT TGFB1 CYP1B1 ICAM1 PTPN1 FLT3 STAT1 PKN1 CHRNA7 IGF1R BAX SOD1 FASN SRC ADAM17 HSP90AB1 ABCB1 CASP3 MET FUT4 CAT CHEK1 PTPRS NOS2 GSK3B CYP19A1 AKR1B1 DNMT1 CASP9 MMP3 CDKN1A ADRB2 SCN5A IL10 CDK5 APOB MPO PIK3CG CASP8 MMP8 PIK3R1 FUT7 TYR AXL EGFR RELA PRKACA DYRK1A IFNG NR3C2 F2 NR3C1 AR DPP4 MTOR MAPK14 MMP9 PPARG BCL2L1 TP53 KDR CALM1 PLK1 MMP7 XDH MMP12 PTGS1 ESR1
